Source: Rummagene, which extracts columns of genes from supplementary tables. Genes are given as human symbols even where the study used another organism, and not in the table's order.

Genes (109): WWOX, FLNA, PIN1, RUVBL2, ARNT, EAF2, RUNX3, IKBKG, MYC, IRF1, PRDX4, EGLN3, XPO1, PRKACA, ETV4, KDM1A, RWDD3, CTNNB1, TSGA10, UCHL1, MAX, PKM, CDK5, HDAC4, RUNX2, BHLHE41, MTA1, COMMD1, PRDX6, MCM5, HSPA1A, PRDX2, PER1, SIRT1, OS9, BCL2, NQO1, VHL, MCM3, HDAC3, CDKN2A, PER2, NOTCH3, FHL2, RACK1, KAT2B, ATP6V0C, EGLN2, CDC6, EGLN1, HSPA8, PLD1, KAT5, KDM4C, PRDX1, COPS5, SAT2, HDAC6, RND3, SETD7, FOXA2, HDAC7, PIAS4, USP7, USP19, MST1R, CDK8, BMAL1, HDAC1, ARRB1, MCM7, SP1, RUNX1, NCOA2, SMAD3, MUC1, DROSHA, RHOBTB3, SIRT2, OTUD7B, HNF4A, PSMA7, TP53, CDK1, USP20, SIRT7, MCM2, TRAF6, PLK3, STAT3, USP8, BMAL2, YAP1, FBP1, E2F7, HEXIM1, SPRY2, RB1, RUVBL1, STUB1, CDK2, SENP1, YY1, SIRT6, GPD1L, PARP1, CBX4, FOXP3, SMARCA4
Column: v1.xml-Table_1-Protein

Genes (20): STUB1, CREBBP, SMARCA4, HSPA8, NAA10, KAT5, SEPTIN9, KDM1A, CEBPA, NR3C1, TP53, KDM4C, SART1, USP7, ESR1, MDM2, USP20, GSK3B, RUNX1, RACK1
Column: v1.xml-Table_1-Also_known_as

Genes (10): OS9, MCM7, WWOX, HEXIM1, SAT2, SPRY2, SIRT2, RUNX3, PLD1, RHOBTB3
Column: v1.xml-Table_2-Protein

Genes (9): USP8, UCHL1, ATP6V0C, USP20, SENP1, NQO1, RUNX2, RWDD3, OTUD7B
Column: v1.xml-Table_3-Protein

Genes (7): CDK2, TP53, PIAS4, SIRT1, RACK1, SIRT7, BHLHE41
Column: v1.xml-Table_4-Protein

Genes (5): SEPTIN9, CDK1, MUC1, BCL2, TRAF6
Column: v1.xml-Table_5-Protein

Genes (20): FHL2, MUC1, RUVBL2, KAT5, SIRT6, STAT3, TSGA10, PARP1, EAF2, RUVBL1, KAT2B, MCM7, HIF1AN, KDM4C, FBP1, NCOA2, SIRT1, SETD7, COMMD1, PKM
Column: v1.xml-Table_6-Protein

Genes (17): TRAF6, SIRT1, VHL, PIAS4, PRKACA, SIRT2, SENP1, SETD7, STUB1, CDK1, CBX4, HDAC4, KAT2B, ATM, CDK5, PLK3, KDM1A
Column: v1.xml-Table_7-Interactor

Paper: PMC5541399
